Paper: PMC8326056
Gene lists read by software from the paper's tables and supplementary files (Rummagene). Names were converted to human gene symbols, whatever the organism studied; row order is not kept.

Column: skab116.nxml--Gene
Caption: data are presented as 2−ΔCT. The primers used in this assay are listed in **Table 1**  Primers for RT-qPCRADRB1ADRB2ADRB3GAPDHRPS9SDHA
Genes (6): GAPDH, ADRB1, RPS9, SDHA, ADRB3, ADRB2
